Gene lists read by software from the paper's tables and supplementary files (Rummagene). Names were converted to human gene symbols, whatever the organism studied; row order is not kept.

Genes (9): HSP90AB1, SPTB, HMCN1, ACTC1, ACTG1, PRKCA, LDB3, ATM, HAT1
Column: v1.xml-Table_2-Quadrant

Genes (12): ATM, TNNT3, ACTG1, PRKCA, ANPEP, HSP90AB1, HAT1, LDB3, PARP1, SPTB, HMCN1, ACTC1
Column: Table2.docx-0-Proteins_Genes_Symbol

Paper: PMC13735598
